Paper: PMC9903714
Gene lists read by software from the paper's tables and supplementary files (Rummagene). Names were converted to human gene symbols, whatever the organism studied; row order is not kept.

Column: mmc2.xlsx-Table_S1-Unnamed_3
Caption: were designed to uniquely define each of the KIR genes despite their structural homology (**Tables S1**)  Table S1. The reference sequence and region of the KIR gene used for target sequencing, related to STAR Methods
Genes (15): KIR2DS5, KIR3DL1, KIR3DS1, KIR2DL4, KIR2DL1, KIR2DL3, KIR2DL2, KIR2DS1, KIR2DL5B, KIR3DL3, KIR3DL2, KIR2DL5A, KIR2DS3, KIR2DS4, KIR2DS2

Column: mmc6.xlsx-Table_S5-Table_S5_Concordance_of_KIR_gene_content_and_copy_number_in_known_KIR_individuals_Related_to_the_STAR_Methods
Caption: and a mean concordance of 95.9% with those from the IHWG (n = 52; **Table S5**)  Table S5. Concordance of KIR gene content and copy number in known KIR individuals, related to STAR Methods
Genes (9): KIR2DS2, KIR2DL3, KIR3DL2, KIR3DL1, KIR2DS1, KIR2DS4, KIR2DL1, KIR2DL2, KIR3DS1

Column: mmc7.xlsx-Table_S6-Table_S6_Concordance_of_KIR_alleles_in_known_KIR_individuals_Related_to_the_STAR_Methods
Caption: method and the previously established alleles (the mean concordance was 98.6% and 94.6%, respectively; **Table S6**)  Table S6. Concordance of KIR alleles in known KIR individuals, related to STAR Methods
Genes (7): KIR2DL4, KIR2DS1, KIR3DL2, KIR2DS4, KIR3DL3, KIR2DL1, KIR2DS2

Column: mmc4.xlsx-Table_S3-Table_S3_The_result_of_copy_number_estimation_for_KIR_genes_Related_to_the_STAR_Methods; mmc5.xlsx-Table_S4-Table_S4_Concordance_of_KIR_gene_content_from_NGS-based_target_sequence_and_PCR-SSO_method_Related_to_the_STAR_Methods; mmc3.xlsx-Table_S2-Unnamed_3
Caption: KIR3DX1, we defined a gene set and copy number for the 11 KIR genes (**Table S3**)  Table S3. The result of copy number estimation for KIR genes, related to STAR Methods
Genes (11): KIR2DL4, KIR2DS4, KIR2DL1, KIR3DS1, KIR2DL2, KIR2DS2, KIR3DL2, KIR2DL3, KIR3DL3, KIR2DS1, KIR3DL1

Column: mmc11.xlsx-Table_S10-Table_S10_Evaluation_of_KIR_copy_number_imputation_accuracy_using_KIR_IMP_software_Related_to_the_STAR_Methods
Caption: in KIR∗IMP for the IHWG dataset (mean concordance = 90.1% [ours] versus 85.3% [KIR∗IMP]; **Table S10**)  Table S10. Evaluation of KIR copy number imputation accuracy using KIR∗IMP software, related to STAR Methods
Genes (9): KIR2DL3, KIR2DS4, KIR2DL4, KIR3DS1, KIR2DL1, KIR2DS2, KIR2DL2, KIR3DL1, KIR2DS1
